Paper: PMC10726877
Source: Rummagene, which extracts columns of genes from supplementary tables. Genes are given as human symbols even where the study used another organism, and not in the table's order.

Column: ACEL-22-e13985-s001.docx-1-Gene
Caption: stage. Images were analyzed using NIH ImageJ software. Antibody information is provided in Table **S1**  Data S1:  Click here for additional data file
Genes (11): ACACB, ACTB, G6PC1, CPT2, SLC2A3, ACACA, GCGR, PCK1, SLC2A2, SLC2A4, SLC2A1
